Paper: PMC9790736
Source: Rummagene, which extracts columns of genes from supplementary tables. Genes are given as human symbols even where the study used another organism, and not in the table's order.

Column: HEP-76-1046-s005.docx-0-Gene_name
Caption: Further methodology may be found in the **Supporting Materials**  Supplementary Material  Click here for additional data file
Genes (31): KRT19 BAX BCL2 TP53 CDKN2A AFP IGF1 CP HGF CDK2 KRT7 SOD2 GPX3 CYP1A2 FGF18 COMMD1 G6PC1 GAPDH ALB SOX9 RRM2B PXDN GPX8 XIAP SERPINA1 SOD1 CDK4 GPX1 EGF SOD3 ATP7B

Column: HEP-76-1046-s005.docx-1-Name
Caption: Further methodology may be found in the **Supporting Materials**  Supplementary Material  Click here for additional data file
Genes (6): KRT19 LAMP1 ATP7B TJP1 PTPRC SERPINA1
